Paper: PMC8861496
Gene lists read by software from the paper's tables and supplementary files (Rummagene). Names were converted to human gene symbols, whatever the organism studied; row order is not kept.

Column: fvets-09-830144.nxml--Unnamed_1
Caption: TaqMan bovine gene expression assays (Applied Biosystems, Foster City, CA) listed in **Table 2**  ThermoFisher scientific gene expression assaysIL1BIL10IL12AIL17ADEFB7DEFB10CYP24A1CYP27B1IFNGNOS2CCL5TNF
Genes (5): CD8A, CD86, CD40, CD4, DPP4
